Paper: PMC12721125 (part 15 of 164)
Source: Rummagene, which extracts columns of genes from supplementary tables. Genes are given as human symbols even where the study used another organism, and not in the table's order.

Column: peerj-13-20467-s006.xlsx-c5_go_v2023_2_Hs_symbols-Unnamed_55
Genes (2166): ARHGAP44, HS2ST1, BIRC5, FOLR3, TWIST1, DARS1, CYP2S1, HEYL, FABP7, HERC4, CAP1, BID, ARHGDIG, CD40, COX7B2, PARD3, ROBO1, EIF3I, TAF1, TRIM25, RPL23, PSMC6, HYPK, BIK, CDKAL1, EPS15, CIB1, FGA, IFT80, CYP27A1, PPP1R1A, BIN1, ZC3H8, ERBB4, PTPN5, MT-ND5, GPR15, PDXK, ADM, ACSM2A, KNDC1, HAS2, SPTLC3, ARRB2, SLC15A4, CTSD, CENPK, CGA, DAG1, AP2M1, SLC47A1, ATP1B2, TOM1, NEO1, C1QL1, CACNA2D2, GLDC, KCNS2, NR1H2, HSD17B1, NFKBIZ, ADRA2A, H1-7, DOCK2, GATA2, SAR1A, OPRM1, HDAC3, KDM2B, DIO3, RETREG2, EIF4G2, DHX36, ST3GAL4, KCNIP3, SREBF2, CCL23, PHF20L1, IL17RD, PRDM9, IHO1, ATF3, CGGBP1, DEFB114, CTSB, NIPBL, TMPRSS4, TANC1, CHRD, UBAC2, APOA2, ARHGAP45, LTC4S, ARHGAP4, ATP2B4, BDP1, AR, PMAIP1, PLAAT4, ALPK1, CAPN3, LILRB3, ITGB5, TJP1, DAAM2, DAB2, KCNA1, LMOD1, CSF1, BATF, ZNF205, BSG, CCL25, IFNK, OSBPL2, DHX9, RRS1, CCL4, TEAD1, LEP, DCAF4L2, ARRB1, EYA2, UBE3C, SH3GL1, YES1, DDX21, ADRM1, C1QTNF5, CD207, ATP6AP2, ANOS1, AKT1, PTPRN, TBX20, ESYT2, FZD4, CHCHD1, ASXL1, CHTF8, AKR1C3, CHMP1A, EFR3B, ANKFN1, IAPP, RCC1, NTRK2, MINPP1, ALG12, GLI2, KCNQ4, BMP7, SPIRE2, DNAI3, SLC35E3, FEM1B, PUS10, MFF, CLCN3, BNIP2, FFAR4, KAT8, PDK2, STX17, ACER1, PLEC, SDCBP, LPL, WNT6, SERINC3, CFAP126, NEUROG1, LMOD2, CSK, RAB11FIP3, MTMR1, BCL2L10, MRGPRX2, DPP4, SERPINE1, H2BC7, SLAMF8, ARPC1A, PABPC1, ITGB2, NKX2-5, VPS36, EMC10, PDGFA, BATF3, TRIAP1, INHBA, STAMBPL1, PHF6, CTBP1, MMP9, C2, ATP2C1, INHA, RBM15B, PSENEN, ASZ1, IREB2, CAV1, CEBPG, REEP1, HASPIN, LYPLA1, BMAL1, ASS1, XDH, ZNF516, CYP4Z1, HLA-DPA1, HESX1, CDC14C, RAP2B, ARL2, ANLN, OCLN, GRHPR, HOXA7, WASHC4, ITGA3, IFT38, MB, RFC1, APOBEC3B, RAB8A, FGFR2, CCDC186, MAPT, PTGS2, RB1, DYNC2H1, TPBG, FYCO1, STK39, GBP3, GNMT, TRIM28, CENPF, BANK1, SLIT2, EPS8, TRPV6, CLCF1, NDUFV3, LTBP1, TBX21, DDX20, SGSM2, TNFSF4, CDKN1B, RIPOR2, POU3F2, CEBPA, SOS1, CDK5RAP3, RNF112, MAP1LC3B2, ADSS1, PABPC1L2A, TTC21B, CCL16, PDE4D, ESYT1, CLRN1, CD109, CHMP2B, CKAP5, ANXA3, CTSS, ATG5, MYO7B, GSK3B, DACH1, PCNA, IGFBP1, COX8A, PYCR1, APEH, ANAPC2, AK8, PRKCD, TIMP2, BRCC3, SLC25A1, APOC2, MEX3A, HBA1, RSAD2, PIGR, CEACAM6, PPARD, DEFB104A, CDKN1A, PFKM, HOMER1, CPNE8, ZC3H7A, SAP18, PLCB1, CBR1, SYNE2, PPP1R7, NINJ2, CLDN3, DDB1, PPP2R1A, LRFN5, CLEC7A, UCP2, ARF4, ID1, ARHGAP31, ASIC2, GHITM, ARHGAP36, GATA6, FUS, RPGRIP1L, DLG1, DUSP22, ITGA2, SETDB2, GID4, HIF1A, NLRC3, IL17RA, B4GALT5, NPTX2, ATG9A, KIAA0319, NR3C1, KAT2A, TCF21, ERBB3, TAF15, LIPA, CACNG1, GNL3, CCND1, DGKA, PWP1, NPNT, UBQLN2, CERCAM, NOS1, SCARB1, SETD5, S100A10, SLC46A1, PLA2G4C, MST1R, LRP1, AMER1, S100A1, SMAD6, CDK17, ASPM, NMI, CSH2, RPL36A, SH3BP1, ELOVL7, BLOC1S6, PPP1R3C, HDAC9, DIS3, PROC, BAZ1A, KCNB2, ALX3, BTC, ACOT4, CAPN2, SRD5A1, IL6ST, COQ10A, HGS, NTF4, RBPJ, NME4, GRIK3, B4GAT1, SLC4A8, ZNF366, CTDP1, WLS, CAPG, PTGES3, CHMP3, SETX, CHMP2A, OR5D14, LAMA5, ACSL4, SMAD5, SAA1, TNFAIP1, GMEB1, SLC43A2, SYK, ORMDL2, PER2, DENND2D, NCKAP1L, TAF11, VPS53, PIK3CD, HDGFL3, STAG1, EIF4A3, MEFV, RASGEF1A, CLPTM1, ALG13, PPP1R35, FOXF1, SIRT6, GJC2, ISL1, CITED1, AKAP13, ST3GAL2, IGF1, NUPR1, LHX1, PRKCZ, SEMA5A, CD9, RTN4R, MED28, FAM3D, KLHL20, DEFB106B, IFNB1, WDR43, RAB22A, ARB2A, CSNK2B, EMD, SIK3, NDUFA11, STAT3, BRD1, ADCY10, SMURF2, ACER3, ANGPTL7, STARD3NL, CPT2, CNIH2, DUT, P2RY4, CD74, OFD1, IRAK4, EPHA4, TLR9, GABRA1, SLC6A13, APLNR, NHEJ1, SLC30A5, SPINK2, MECP2, MIEF2, MUC12, HEMK1, BLNK, ELAVL4, GIT1, MED16, BDKRB1, INSR, NPHP3, ATP6V0A1, BTN2A2, MYO1B, GRB14, APAF1, REV1, FOXC1, DMC1, ERBB2, PPARG, C1RL, LPCAT1, MAPK3, METTL21C, HLX, DPP7, TP63, NHS, PDGFB, CLPTM1L, ANO2, ALKBH1, GOLGA8J, FCER1A, HIP1R, BMP4, ARL3, FPR2, NLRP4, COL8A1, BTK, CD27, DNAJC1, MMACHC, PRMT2, KCNIP1, SMG7, PDCD6IP, CACNA1S, USP9X, PODN, CADM1, MTPAP, ZC3H3, NPC1L1, SYT7, TLR2, LMX1B, FHOD1, LZTS2, NDUFB6, PDGFRA, PDE7B, H3C13, DTNBP1, TENT4B, GPAM, BMP2K, F2RL1, DAZAP1, RAB13, GRM2, GNA14, RPS27L, LMBR1L, CEMIP, STPG1, ASAP3, CORO1C, PANX3, CALM1, CAMSAP3, IQGAP1, MZT1, FABP1, IL36B, CCL3L3, TCTA, CLTA, CXCL6, FZD1, NCOA1, MAP4K4, ASH2L, WDPCP, ASB5, MRPL30, ATP6V1A, NOS1AP, PRPF31, LDB1, EIF2B5, ATP6V0C, PGLYRP1, EPO, PTGFRN, ARL8B, MAEL, P2RX1, BRD8, ANO5, CCSAP, HOXD9, GNB3, GFI1, SPX, NDST3, APOBEC1, CETN1, PLCG2, HNRNPU, DECR2, HYAL1, ARHGAP33, GATA1, DDX25, INTS7, MT-ND1, MEPCE, RPS3, HNRNPC, FNTA, HLA-F, PITX2, ZCCHC8, PDCD4, ANXA1, LARP1, NHERF4, SHISA6, FCGR3A, APOE, CFAP70, PSMD1, SLC1A1, GM2A, NMUR2, GUCA1ANB-GUCA1A, ATP5F1B, BMP2, NTMT2, EFNB1, VCP, APPL2, KCNE4, SLC5A6, ANK3, CEP20, PMM1, CRLS1, MDM2, TEX264, APPL1, CILK1, PROCR, SULT1B1, IFT52, LAMC1, KCTD13, MYB, HSPA1B, GBE1, TYRP1, CD36, RSPH9, SYNE4, PPP1R15B, DCST1, PRKD2, CST6, IL4I1, CLDN1, UCKL1, PICALM, JUP, TNFAIP6, MCM7, OAS3, OGN, MNX1, GRHL1, ATF7IP, DNAAF19, WNT11, ATAD5, TNNT2, UFSP2, SLC12A2, PPM1M, FLNB, MAGED1, INS, SPHK1, ITGB6, DTL, DDX17, ATP13A3, ATCAY, AP3B1, GZMB, TMSB15B, HOXB9, KRT83, B4GALT7, ALDH1A1, BRCA1, KRT5, EGLN1, NDUFA9, BAP1, BASP1, TRIM62, KIF3A, DTD2, GPM6A, KL, SLC22A17, G6PD, NUDT7, EIF4B, IFT74, KCNJ9, HTR3B, GABRG1, STEAP3, GPR3, TMED10, THY1, OSBPL11, CCR6, FBXO22, RASGRP1, PRELID1, KCNJ18, PLA2G2E, MYO1C, SETMAR, CTNNA2, EEF2K, DEK, AQP2, CCL21, MAP1B, QSOX1, BANF1, CARS2, CDYL, LRIG1, HEXB, UGDH, RALY, ANGPT4, FLVCR1, HSP90AB1, PJVK, F2, FCGR2B, MAPRE1, FLII, NOTCH2, AIF1, SORL1, IL1R2, RNASEL, AKT3, CNTNAP2, HUS1, RPS21, CTTN, KDM5B, ROPN1B, OR10C1, KLRC3, MICAL1, KNL1, STOX2, RAC2, SAMHD1, TRAPPC2, FADD, PAFAH1B1, MAF, AMIGO1, HOXC4, FXYD4, WNT1, NUDT12, NUP62, SLC6A2, GATA4, ASIC1, RARA, USP17L11, TUBGCP2, TERT, PABPC1L, COL27A1, CALR3, SLC29A4, HSD17B10, SPTAN1, CX3CR1, HEATR5A, PPM1L, GPI, BRSK1, DDX56, ASB4, DRD2, BCL2L11, CASC3, CD80, GZF1, EVPL, MED24, EDEM1, ATP1B4, GRIN2B, HMGA2, EIF2AK4, IP6K2, NSG1, MTTP, CEACAM1, ADCY4, KLHDC3, KYAT3, HES1, GABRB1, IFNA4, GK, ARHGAP18, CAND1, BCAM, FFAR2, LRRK2, USP22, FGF8, SPRR2D, ATP6V0A4, NUBPL, CELF2, C5AR2, RAB3B, TPCN2, FAM47E, MPPE1, HMGB1, NSD1, MYD88, ARHGDIB, KHNYN, COX7A1, CBX5, KHSRP, MYCBP2, PRRT2, MSTN, FGF1, CYP2A13, SCAF8, DYNLT1, OLFM2, HFE, SLC26A6, ARV1, CYP3A5, CCR5, STRA8, CROCC, CYP7A1, TICAM1, RPS6KA3, HTR5A, NDUFA7, NFKB1, ACSF3, SFTPA1, REEP5, ARFGEF2, CCL26, NUDT2, MED1, QDPR, CD209, CLIC5, NFIB, PPP1R15A, CNOT9, GHSR, ANO9, SLC16A5, EPHA2, BBS9, PPIF, CDKN1C, SOAT2, COA8, NUMA1, H2BC18, DHX33, KCNH2, LAPTM5, GRIN3B, CD24, TNF, TAF2, GRIK4, EIF3E, GPR18, BIRC3, EFCAB9, DBNL, COPG2, NOS3, SEPTIN4, SLIT1, MAPK1, SNRPB, BCKDHA, HAND2, CBX3, SLC50A1, CCL3, NR1D1, RAB1A, EPB41, CHRM1, LPCAT3, NAA10, AKTIP, CD81, BMPR2, PPP2R3C, ARHGEF7, GLRB, AZU1, ANKRD1, DNAJB2, PHTF1, SLC25A5, IGF1R, CDH22, MAP6D1, MCHR1, TBCC, FBXW11, RHOJ, CIDEB, GRAMD4, TWNK, ID3, UPP2, OPN1LW, SLAIN2, GLRA1, RER1, PNPLA1, DDX6, IL4, KLK3, CDC42EP2, LRRTM2, GAS6, PHOX2B, CD55, CXCL9, ANGPTL3, VPS25, CNIH3, FBXO44, TMEM14B, NOVA2, FGF5, CDH2, MIF, AMHR2, RAB3GAP1, NDUFS3, FOXS1, SHB, HCN4, CENPX, TAF13, CENPV, CEL, SLITRK5, CDCA8, IFITM1, PPA2, RIPK3, HACD2, ATP5MG, GLI3, RPS14, ATF5, BAX, RPS6KA2, NMB, CD44, CDK11B, NAF1, SLC22A8, SHLD3, N4BP1, RSBN1, TIGAR, CREBZF, CCNB1, NOG, SART1, ELP3, CD226, WASHC5, SVEP1, CSNK1E, KDM4D, BMI1, CAMSAP1, WNT3A, ZMIZ1, CFI, DNASE1, SLX4, NAALAD2, UBR5, ROCK1, ITCH, GHRL, LINGO4, NLRP3, NEFL, SOX9, CLU, CCP110, CRX, SHLD2, DAND5, FYN, AVPR1A, CRYGD, TSPO, MAP3K7, IL36RN, SF3B1, CTDSPL, TMEM204, DNLZ, BEST3, TNFSF10, ADRA1D, CNGB1, GLMN, CNTFR, FGF12, KLHL25, GABRR1, MAP9, UBE2G1, ATN1, SPAST, MAPK8IP3, AIRE, BBS4, CCNA2, P3H3, ANKRD53, HSF1, CYRIB, SMAD4, PLEKHN1, CPEB3, CH25H, CREB3L4, MRE11, VAV2, TRAIP, PRSS55, CNP, CYSRT1, ARHGAP35, KCNAB2, ANTXR1, CACNA1G, BCL6, AGGF1, SYT6, HDAC4, SMARCC1, NPHP1, NCBP2, PAK1IP1, NR1H3, CNTN2, TRIM46, CLECL1, DYSF, STAT1, MICOS10, ATP6V1G1, SULT1E1, HAVCR2, CPT1A, SLC16A3, BLOC1S3, LIN7A, PHKA2, PTPN2, CAB39, CDH10, SLC39A10, DLD, MED26, PRKAA2, NF1, SYCE3, CSNK2A2, CAPZA1, DEFB126, EPS8L2, TWF2, SEC24C, IRF5, ZMPSTE24, UBB, MYO1A, CDC42SE1, IL1A, MRPL54, PARK7, CATSPERQ, LGMN, PAX2, FMR1, SLC46A2, RASAL2, DDX3X, NR2E1, PRRX1, TAF11L3, TOR1AIP1, ASCL1, MKKS, SHLD1, ERP29, SIX4, COPS9, CORIN, B9D1, SREBF1, SHOX2, AP1G1, DAZ2, IFIT1, ARMC2, CHRNA3, XRCC3, L3MBTL3, STK4, SUSD4, OLIG2, HIPK3, TMEM97, DNAAF1, TTYH2, SMPDL3B, CHAC1, PFN1, AKT2, CYBB, ARHGEF2, MYO15A, PNPLA8, OR10Q1, RPUSD4, ANK1, NPSR1, TACR1, CCDC62, OPN4, ADSL, DLX2, SIX1, COP1, ERCC6L2, CCS, AGTR1, CCDC91, RBBP4, GOLGA6A, CSAD, MAPK14, CSNK1G2, GPR83, CBFB, BIRC6, SLU7, STX4, ATP11A, FOLR1, SYT11, SERPINF2, APLN, CDK5RAP1, TOE1, BARD1, IFIT2, CRB1, OTUB1, WDR82, PHOSPHO1, GDF5, IL33, ESPL1, CYP2J2, RPS28, CCR7, CYP2C19, HEY2, BRINP2, NMBR, CORO1A, ATP5F1E, PTPRC, ATP8A1, LIPC, ESRRB, DICER1, SLC36A3, NTAN1, DCDC1, MAP2K2, FAM168A, CSF3R, PLK1, RUVBL2, PMEPA1, BCL2, FXN, CTNS, LPAR1, CLEC2L, SLC22A13, BTG2, ARHGEF6, BNIP3L, PTH, EMG1, BICDL1, MYO7A, ASAH2B, CASQ2, BAK1, STX1B, KCNJ5, KHDC3L, BCR, INSIG1, GNRH2, VEGFA, CASS4, CFL2, AQP1, CBLB, KCNA5, PBXIP1, CLEC14A, LRRC27, TGFB2, CCDC24, CCNL2, MYOF, BDH2, DHRS7C, CLDN5, SLC17A7, GUCY2D, VPS13A, CENATAC, C1R, PARP3, CENPO, EIF4E, HRH1, FABP5, UGT1A8, CYP3A4, PEF1, DNAJC19, HLA-E, LTBP3, ALDH3A1, CHD7, DCXR, FOXF2, CFLAR, LSS, CSF2RA, BAIAP2L2, GCC2, HSPA5, TRAF2, UTRN, AGRN, TAS2R39, GREM1, APBB1IP, TRPM4, TPRG1L, APC2, ENO2, ADGRV1, CENPA, PSEN1, CORO2A, LGALS3, NLGN1, PTPN6, ING4, CHP1, ADAMTS7, GLCE, CLEC16A, ZWINT, CD47, MBD3L4, CHEK1, TATDN1, CYP11B2, MYO6, APOB, DDX46, ALX1, H2BC11, APELA, CCL20, PSMB7, CHRNA4, ING5, JAK1, APOLD1, MORF4L1, MORF4L2, DSCAML1, CACNA2D4, ALOX12B, SYT4, LAMP5, CDK4, JAK2, TMEM53, PPP1R13B, EPHA5, PKD2, RAD21, GINS2, KLK5, PTCH1, MYO18B, FGB, USB1, H4C1, SUMO3, CD38, EZR, CYP1A2, RALB, BRAF, CAMK4, TCP1, EME2, CELF4, GRHL2, SOD1, PLG, PTPN1, DDC, ASAP1, LRP4, CALR, ANGPT2, CAMTA2, GRN, ZSWIM8, SLC16A11, FGD2, TBP, NUDT21, NXT2, PDGFRB, DCSTAMP, MOAP1, RAP1B, DPM1, CUL7, PRKDC, BEST4, AKT1S1, CASR, SNX10, GIP, PDIA4, ARFGEF1, ANKLE1, AURKA, SECISBP2, CX3CL1, PIK3R6, MTHFR, GHR, PRKCB, AP5B1, TCIRG1, FZD9, CDK2, SETD2, CALCR, NDST1, SYS1, KAT2B, UPRT, ITM2C, SIRT1, IFRD1, POLR2J, DBT, DAGLB, AP2A2, LAMTOR3, CSNK1D, EHMT2, RIN2, ZBTB7A, CHRNA10, EXT1, SLC2A3, NTNG1, CPLX3, NPR2, FUCA1, IFNW1, BRD7, ZFYVE19, RAB6A, RPF1, SGTB, NTN1, TEK, RD3, SYT8, IL5, PYCARD, IFNL1, KLRC4-KLRK1, NDUFB3, MT3, CHMP4B, TNR, DNM1L, FBXL2, GALNT1, CA9, ITPR2, PRKAA1, COBL, ZNF277, FOXP3, FBXO33, GSK3A, CLDN4, DKK1, BABAM2, NCCRP1, LCE3A, GPR68, SFRP1, CCR10, UBE2V1, GLRA3, C1orf146, PRICKLE4, RPS23, H3-3B, PFKL, CD5, ADRA1A, LILRB1, NASP, EXOSC3, ITM2A, GATA3, RARRES2, BCAS3, GRIN2A, ATP4A, IPO5, SEPTIN3, RPP14, IFI27, WDR59, PPM1B, FBL, CRABP1, AP1M1, H2AZ1, EZH2, AUTS2, CES1, CSPP1, FKBP1B, KDR, ARMCX5-GPRASP2, PROX1, CSNK1G1, BMERB1, DOCK4, CASP9, SMAD3, CLTB, THOC1, DCAF13, TIMELESS, CACNA1D, ZNRF4, SDK2, PKP1, CCR2, INSL5, FFAR3, FGF16, DIS3L2, VAMP8, NOD2, ABL2, SLC4A2, SARS2, CCDC187, SMO, HECTD1, KDM5C, BAZ2A, NAGLU, BMP6, GFPT1, SMPDL3A, NFE2L2, CATSPER1, FGGY, PUM1, ENPP2, DACT1, TXN, SLC17A8, F11, SORT1, RRP7A, MMRN1, AP2S1, DDX39A, DPF1, CLN3, CCDC88B, SLC6A1, DHX40, HAT1, COX5A, AP4E1, P2RX4, GRPEL2, HRAS, PAPOLA, RGCC, ACOT6, SNX16, HLA-DRB1, PGAM5, PVRIG, OVCA2, GGPS1, IDO2, ITGA1, OPA1, CBLL1, VDAC1, FGF13, CAMK2N2, SCIN, OR13A1, ADRB2, MTERF4, IL2, KRT84, RASA1, CDK5, EPAS1, RAB10, IL31RA, TMOD4, CYP51A1, S100A9, EFNA1, BRDT, ATP2A2, F2RL3, TGM2, ACSM6, LDLR, OTX2, TMEM127, APOA1, CEP170, AQP11, HOXC11, KIT, HPX, CD6, CUX1, GOLPH3, RAB21, COL23A1, TPR, IFT172, PIGW, SDC4, RNASE7, RRAGC, TRIP13, DLG2, ANKRD50, DNAJC27, JAZF1, AVIL, RIPK2, TP53, ATM, CASP3, PPP1R26, SLC6A9, ERCC2, AIMP1, DST, SLIT3, CAMK2A, ADAMTS5, POLD1, ATG7, KLF4, RHBDF2, SERPINB8, GRK5, RABGGTA, BBS1, CDH13, PTPN11, AGBL3, SMARCA2, PRDM14, ST3GAL1, MBD2, DNM1, DMBX1, CCL14, PENK, GABRB3, CWC25, CDK6, FAP, ATP6V1G2, DHRS3, ENTR1, LCOR, ATAD1, CXCL8, NUCKS1, CRHBP, SLC52A2, AMELX, BCAR3, SERPINF1, DUSP14, FGF18, SERPINA12, TNNI3, FLNA, SEC31A, MGMT, PITPNM1, STON1, PDIA3, KRT28, NNT, STAU2, DZANK1, PRDX2, GCGR, AP1S1, ATF2, E2F3, FPGS, NOBOX, CNOT11, APOL3, CCDC88A, ARHGEF15, FUZ, WNT10B, CDA, SLC5A10, SEC61B, CFAP298, SOX2, MTOR, CLIC4, PIDD1, TREM2, RPL6, LMO3, CD96, C1QL2, TIMM10, PARP2, EDN1, RAB11B, MMP19, SEMA6D, B4GALT4, CUL4A, TLR4, NHERF1, BMPR1A, EIF4G1, CD8A, CLEC4E, SF3A1, COL6A3, TGFBR1, OTC, ZDHHC8, PIAS4, MDK, TMED7, MTIF3, CST7, RIC3, HDAC6, ECEL1, CLP1, CASP8, TRPV1, LLPH, GNA11, LEMD2, FN1, BRINP1, FOS, KRT78, RAC1, SAMD4A, TRIM17, TERF2, IGSF11, HDAC1, RNF8, NCKAP1, XBP1, SLC31A1, PTPRA, SFMBT2, CEBPD, KLHL21, KMO, OSBPL8, FNIP1, ID2, KPTN, SIRT4, REM1, GBA1, IQSEC2, MTO1, ESRRG, HLA-DRA, ATXN1L, FOSL1, FGF19, PKP2, ATP2B1, CORO1B, ATP2C2, GSKIP, TOM1L2, EFNA5, RDH11, TTPA, HPCA, COL2A1, OPN1MW, MAP1A, MED12, C5, SLC30A1, TGFB1, CCT8, ME1, LTF, DAXX, NOB1, HSCB, FGF10, SPIRE1, RAB5A, SLC9B2, MANF, ANPEP, ARMC12, TRIM63, GRAPL, FIG4, GPR52, CALM2, CYP3A7, ENKUR, DTX4, NAGS, FBLN5, ATP2A3, GNRH1, IGF2BP2, ROCK2, SPTBN1, ACSL5, EPYC, TXLNB, RAD51AP1, PPARGC1B, RNF185, DYNC1LI1, ARID4B, HEG1, DVL3, DGKZ, DNAJC8, MTFMT, HECW2, NFKBID, CXCL11, TMIGD3, MIXL1, PHC2, CCDC40, CMTM7, PIK3CG, SNAP29, ELANE, ERRFI1, COLEC10, PCBP4, AVPR1B, MED18, LIF, EPPIN, PPARA, SLC2A1, IL17A, BRSK2, SNCA, ATP13A1, DONSON, KLF15, ENKD1, IL1B, SCARB2, AXIN1, SCN2A, GOLGA8H, MLIP, GDF15, MRPL39, AK3, KAT7, CCDC69, TAF10, NGF, ATAD3A, BCL7B, OS9, ATP5IF1, NCK1, DRC4, C4B, DUSP19, CD28, PROCA1, RUVBL1, ING1, MMP2, ATP5MC3, CARTPT, MRPS18C, PDGFD, MED25, CDK12, ST8SIA1, SFRP4, INO80E, EIF4A2, KHDRBS1, DMAP1, RNF212, H2BC9, HMGCL, C8A, NEK7, MLYCD, KCNA3, ENPP3, TSHR, ADORA2A, ITGA9, DEDD, RIGI, GPSM2, ASCL3, KCNN2, ZNHIT6, HSPA8, RAP2C, BMP5, DYNLL1, TRPC6, CYP39A1, ZDHHC21, APP, SEMA7A, PTPDC1, DOC2B, CHMP5, GCNT2, ITGB1, LRRC52, KDSR, SLC28A2, UBR4, CDC25A, RDH12, YAP1, WNT9B, TF, CCNF, NOCT, C1GALT1C1L, IL12RB1, HEXIM1, HTR1D, MR1, EPRS1, DEFB1, THBS1, CXCR2, MTA2, EGF, RHOG, CFP, MOSPD2, PRKACA, BDNF, PMP2, TYW2, GPR158, UBE2L3, ASIC5, NOXA1, NFKBIA, AMT, SLC8A1, CATSPERE, SNX4, GALNT9, LILRA5, ITK, LGR4, CENPT, KATNB1, KIF2A, ZFX, TMC2, KRT1, ATP7A, CDH5, IRAK3, CDC73, NME6, ERI2, CXCL12, SLC39A1, HSPA1A, GGA3, AGFG1, KIF5B, SLC7A5, CCL13, MAP3K10, FUT8, ZFAND2B, SEMA3C, NLRP2B, NODAL, TSLIG3B, CBARP, SOX8, LEF1, RAB29, CCL24, NRROS, IGFBP5, CD99, CYP4B1, NUP160, CACNB4, SPTBN4, PRDM10, IFNA16, MYOC, IMMP2L, CLDN19, SUMO1, HERC5, CD3E, PI16, KRTAP10-5, CETP, MAN2B1, CXCL17, RIMS1, EIF3B, GPSM3, SCG2, SOCS1, ZNF541, HLA-DRB4, AGO4, NLGN2, ALDH5A1, GPLD1, FGF7, DPM3, SH3BGRL, SMARCD3, CXCL10, DTX1, PARL, ETFA, OPN3, IL6, DIAPH1, HAP1, ELOVL3, DDR2, TXNRD2, IST1, CIDEA, CDC42EP1, COG8, C1QTNF1, ENPP1, PDGFRL, TGFBR2, CCL19, LGALS9, PTK2B, CCL5, DNA2, CD19, F2R, LGALS16, PNPLA2, CSF3, DMTN, ZC3H12A, NKD1, PCBP2, IRS2, KCNE1, TOMM7, HNRNPD, ATP1A1, FOXI3, IL13, EXOSC9, MRPL3, NUMB, PSMC3, HCN1, CPEB2, WNT7A, WRN, PLCZ1, FGL2, NPM1, CCL2, HTR3D, RIMS3, RACK1, DNAH14, PID1, HYAL2, ERN1, FZD6, DAPK3, DAPK2, HCRT, MARCO, SNAPC4, ANTKMT, DEFA4, MAD1L1, CTC1, BCL10, P2RX7, LCT, ANKRD27, AXIN2, FLT4, BANP, E2F1, CCNK, NEFH, GAL3ST2, HSD11B2, CYFIP1, RPE65, EYA1, SLC36A4, KAT5, GUCY2C, STXBP2, CLASP1, SKOR2, ANXA2, COX10, DNASE1L3, APOA4, RAB8B, DUSP3, FOXN1, ECT2, UBTFL1, KIRREL3, TADA3, KCNJ10, METTL3, ZBED6, PPARGC1A, CMTM5, DUSP10, SOX17, STOML2, ANG, KIF1A, INPP5K, CACNG3, IL20RB, EDN3, MACROH2A2, FASTKD2, CTNNB1, MRPL9, ATP6V1F, AKR1B1, TGFBR3, GCK, GLYAT, CNN1, BRPF1, ZC3HAV1, CDO1, SLC6A14, DMRT2, CD160, CTNND1, ONECUT2, FKBP4, BNIPL, GCG, SESN3, PPP3CB, ZFAND5, FOXM1
